Paper: PMC12543282
Source: Rummagene, which extracts columns of genes from supplementary tables. Genes are given as human symbols even where the study used another organism, and not in the table's order.

Column: ppat.1013175.s002.docx-0-Target
Genes (5): ASS1, CD163, CD68, MRC1, MX1

Column: ppat.1013175.s003.docx-0-Target
Genes (8): CCR2, CD14, CD163, CD68, CD8A, MRC1, MX1, PTPRC
